Paper: PMC11194351
Gene lists read by software from the paper's tables and supplementary files (Rummagene). Names were converted to human gene symbols, whatever the organism studied; row order is not kept.

Column: fgene-15-1387598.nxml-TABLE_2-Patients_origin
Genes (54): ABCD1, AMH, ANOS1, AR, BMP4, CBX2, CCDC141, CDT1, CHD7, CTU2, CYP11A1, DHX37, DMRT2, DYNC2H1, ESR2, FANCD2, FANCM, FGFR1, FLNA, FRAS1, GATA4, GLI2, GLI3, GNAS, GNRHR, GPRC6A, HSD17B3, IFT54, IKBKB, LHX3, LZTR1, MAP3K1, MYRF, NIPBL, NR5A1, PAX4, PCNT, PLXNA3, POR, POU1F1, PROKR2, SLC29A3, SOS1, SOX3, SOX4, SRD5A2, SRY, STAR, STAT1, TAP2, TGIF1, WDR35, WT1, ZFPM2

Column: fgene-15-1387598.nxml-TABLE_2-Gene
Genes (30): AMH, AMHR2, ANOS1, AR, ATRX, BNC2, CACNA1A, CBX2, CHD7, CYP11A1, DHH, DHX37, DMRT1, DYNC2I2, ESR1, FGFR2, GATA4, HESX1, HSD3B2, LHCGR, MAP3K1, MYRF, NR5A1, POU1F1, PTCH1, SAMD9, SOX8, SRD5A2, WDR11, WWOX
